Paper: PMC9986671 (part 30 of 57)
Source: Rummagene, which extracts columns of genes from supplementary tables. Genes are given as human symbols even where the study used another organism, and not in the table's order.

Column: 41598_2023_30892_MOESM3_ESM.xlsx-GSE44770-Unnamed_303
Caption: infection (Fig. 1a and Supplementary 1). Pathway Analysis of upregulated genes showed AGE-RAGE and p5**3**  Supplementary Information 3
Genes (23): ADD1 ALG5 B3GNT5 CCT4 CCT7 DHX8 DYRK3 EGR4 FGF19 GNAI3 GPC6 HNRNPU INPP4A PCM1 PHF2 PINX1 SLC30A4 ST3GAL1 STT3B TATDN2 TIMM8B TSLIG3A ZIC1

Column: 41598_2023_30892_MOESM3_ESM.xlsx-GSE44770-Unnamed_304
Caption: infection (Fig. 1a and Supplementary 1). Pathway Analysis of upregulated genes showed AGE-RAGE and p5**3**  Supplementary Information 3
Genes (23): AGPAT4 ARHGEF3 ARRDC3 CAMKK2 CCT5 CUEDC2 FAM78B GNB1 MAN1A1 MAP3K3 PAK4 PALM PICALM PIK3R4 RBM39 REV3L RREB1 SMG1 STMN3 TAF4 TNFAIP1 UBE4A XRN2

Column: 41598_2023_30892_MOESM3_ESM.xlsx-GSE44770-Unnamed_305
Caption: infection (Fig. 1a and Supplementary 1). Pathway Analysis of upregulated genes showed AGE-RAGE and p5**3**  Supplementary Information 3
Genes (23): ASB2 BTG1 CA8 CCT4 CD72 CHD7 EBF1 GJA1 HADH LRRN2 MAP3K3 MXD4 PIK3R3 RRM1 SDF4 SH3BGRL SH3TC2 SLC30A1 ST3GAL2 TLR5 UBE2N USE1 VDAC3

Column: 41598_2023_30892_MOESM3_ESM.xlsx-GSE44770-Unnamed_306
Caption: infection (Fig. 1a and Supplementary 1). Pathway Analysis of upregulated genes showed AGE-RAGE and p5**3**  Supplementary Information 3
Genes (23): ACAA1 ARPC1B DDR2 DDX3X GREM1 HMGB3 IMP4 IQSEC1 KCTD11 LASP1 MID1 NQO1 OSM RANBP1 RB1 RBM38 RELN S100A11 STMN1 TAF11 TCF3 ZBTB5 ZNRD2

Column: 41598_2023_30892_MOESM3_ESM.xlsx-GSE44770-Unnamed_307
Caption: infection (Fig. 1a and Supplementary 1). Pathway Analysis of upregulated genes showed AGE-RAGE and p5**3**  Supplementary Information 3
Genes (23): ACADM ACTR3B CAVIN1 CDX1 CHD3 DDX17 EEF2K GALK1 GALNT6 GPC5 GREM2 IQSEC3 MIF4GD NFE2 NPM1 PRKCSH RPL3 SETD7 SLC20A1 SSRP1 TANC2 TTC1 ULK1

Column: 41598_2023_30892_MOESM3_ESM.xlsx-GSE44770-Unnamed_308
Caption: infection (Fig. 1a and Supplementary 1). Pathway Analysis of upregulated genes showed AGE-RAGE and p5**3**  Supplementary Information 3
Genes (21): ASPNAT CAP2 CD34 CIC EPOR FLYWCH1 FNDC3B GRIP2 GSPT1 HNRNPU PDGFRA POLE4 PPP1R9A RERE SATB2 ST8SIA3 THAP4 TNFAIP3 UBE2G1 VEGFC YWHAQ

Column: 41598_2023_30892_MOESM3_ESM.xlsx-GSE44770-Unnamed_309
Caption: infection (Fig. 1a and Supplementary 1). Pathway Analysis of upregulated genes showed AGE-RAGE and p5**3**  Supplementary Information 3
Genes (23): ADAR AMIGO2 CA2 CARD10 CARHSP1 CHD2 CTSD CUEDC1 ENO1 GAD2 MAD2L1BP MAP1B MAPK13 MSRA MYO9B NEDD4 OSCAR POLE2 RPA2 RRP15 TNFAIP3 TRIB1 TTBK2

Column: 41598_2023_30892_MOESM3_ESM.xlsx-GSE44770-Unnamed_310
Caption: infection (Fig. 1a and Supplementary 1). Pathway Analysis of upregulated genes showed AGE-RAGE and p5**3**  Supplementary Information 3
Genes (23): ACOT1 AFF4 AGGF1 BRMS1L CCR2 CFDP1 DMKN DYNC2I2 ENO3 FBP1 IRF2BP2 MORC3 PEX12 PLEKHA4 PRICKLE2 RPA2 STX1A TANC1 TEC TGOLN2 TNFAIP1 WNK1 ZIC3

Column: 41598_2023_30892_MOESM3_ESM.xlsx-GSE44770-Unnamed_311
Caption: infection (Fig. 1a and Supplementary 1). Pathway Analysis of upregulated genes showed AGE-RAGE and p5**3**  Supplementary Information 3
Genes (23): ASB13 ATP5F1B BTD CCDC112 CD9 COQ10B DCUN1D5 DOHH DOK1 LRPAP1 LRRFIP1 LYZL4 MLH1 MYO5B NFATC1 NUB1 OTOP1 PITPNC1 RERG RTN4IP1 TNIP1 UBE2Q1 WNT5B

Column: 41598_2023_30892_MOESM3_ESM.xlsx-GSE44770-Unnamed_312
Caption: infection (Fig. 1a and Supplementary 1). Pathway Analysis of upregulated genes showed AGE-RAGE and p5**3**  Supplementary Information 3
Genes (22): ALCAM BCL7C CNR1 EEF1A2 EEF2K ELL2 GLB1 HYCC1 ID4 IL10 KARS1 LMNB2 MYBL1 MYCBP2 NEDD4L NPM3 PAK1 SDHA SEC23IP SORBS1 TACC2 TSLIG3B

Column: 41598_2023_30892_MOESM3_ESM.xlsx-GSE44770-Unnamed_313
Caption: infection (Fig. 1a and Supplementary 1). Pathway Analysis of upregulated genes showed AGE-RAGE and p5**3**  Supplementary Information 3
Genes (23): ALLC CALM1 CHPT1 DSN1 EBI3 EGFLAM GJC1 GNG4 GNL3 GRM4 GSTA4 LASP1 NEDD4 NPTN PAFAH2 PPIF RSL1D1 TAF6 TMEM131 YWHAG ZHX2 ZMIZ1 ZW10

Column: 41598_2023_30892_MOESM3_ESM.xlsx-GSE44770-Unnamed_314
Caption: infection (Fig. 1a and Supplementary 1). Pathway Analysis of upregulated genes showed AGE-RAGE and p5**3**  Supplementary Information 3
Genes (22): CALM2 CCNG1 DACT3 DHX33 FCER1G GMCL1 GPR137B KRAS LDHB NBR1 NCOR2 PER1 PNMT SERTAD2 SPOCK3 TBL1XR1 UBE2V2 UBE3C XRN2 YWHAH ZIC2 ZMIZ2

Column: 41598_2023_30892_MOESM3_ESM.xlsx-GSE44770-Unnamed_315
Caption: infection (Fig. 1a and Supplementary 1). Pathway Analysis of upregulated genes showed AGE-RAGE and p5**3**  Supplementary Information 3
Genes (22): ASB3 CD59 FETUB GPD2 HNRNPL MAN1A1 NCOA5 PCSK2 RAB11FIP1 RBM15 RIC8B STMN1 TACC3 TAGLN2 TBX20 TCEA3 TFAP4 TGIF1 WIPF2 YWHAG ZEB1 ZFAND6

Column: 41598_2023_30892_MOESM3_ESM.xlsx-GSE44770-Unnamed_316
Caption: infection (Fig. 1a and Supplementary 1). Pathway Analysis of upregulated genes showed AGE-RAGE and p5**3**  Supplementary Information 3
Genes (22): ATP5F1D BARHL1 BCKDHA DACT1 EHD1 FLRT3 GPD1 HEATR6 HSDL1 MBTPS2 NCOA4 NEDD4 RAD1 RPL36 SLIT1 SNTA1 TBC1D23 TCEA1 TLN1 WWC1 XYLT1 ZNF706

Column: 41598_2023_30892_MOESM3_ESM.xlsx-GSE44770-Unnamed_317
Caption: infection (Fig. 1a and Supplementary 1). Pathway Analysis of upregulated genes showed AGE-RAGE and p5**3**  Supplementary Information 3
Genes (23): AKR1A1 CD68 CYP1B1 DDX55 DHX36 HIVEP1 HS3ST3B1 MKKS NEUROG1 PLEKHO1 PRDM1 PRPF31 PTPRT RAF1 RAN RBM14 RXRG SLC4A1 SLIT2 TRIB1 WDFY2 XKR7 ZSCAN10

Column: 41598_2023_30892_MOESM3_ESM.xlsx-GSE44770-Unnamed_318
Caption: infection (Fig. 1a and Supplementary 1). Pathway Analysis of upregulated genes showed AGE-RAGE and p5**3**  Supplementary Information 3
Genes (22): CD55 CEP63 COMMD1 CRYM CYLD DNAAF10 IGF1R JUNB L3MBTL3 MAD2L1 NUCKS1 PCBP2 RAF1 RBM14 RBM18 RTN4IP1 SLC41A2 ST3GAL4 TGIF2 TMEM151A TP53BP2 VPS29

Column: 41598_2023_30892_MOESM3_ESM.xlsx-GSE44770-Unnamed_319
Caption: infection (Fig. 1a and Supplementary 1). Pathway Analysis of upregulated genes showed AGE-RAGE and p5**3**  Supplementary Information 3
Genes (23): ARHGEF18 BASP1 BTG2 CD84 DAPP1 DDX11 EYA1 FAU GART GYPC HLTF IPO11 KIF7 KRT13 NKX2-2 NR3C2 PTPRU RBM19 RIGI RTN3 SCAP SYNGR4 ZMIZ1

Column: 41598_2023_30892_MOESM3_ESM.xlsx-GSE44770-Unnamed_320
Caption: infection (Fig. 1a and Supplementary 1). Pathway Analysis of upregulated genes showed AGE-RAGE and p5**3**  Supplementary Information 3
Genes (23): CDKN1A CRTC2 DARS2 EED ETV5 EYA4 FDFT1 FNDC3B GRAMD1A KHSRP MIDN N4BP3 NDRG3 NEU1 PABIR3 PCSK1 SLC1A4 UTP18 WWC3 XPO7 ZBTB1 ZHX1 ZNF175

Column: 41598_2023_30892_MOESM3_ESM.xlsx-GSE44770-Unnamed_321
Caption: infection (Fig. 1a and Supplementary 1). Pathway Analysis of upregulated genes showed AGE-RAGE and p5**3**  Supplementary Information 3
Genes (23): BAALC CACNA1D DCLRE1C EEIG2 EPN2 FZD1 HS3ST5 IRAK3 MRPS6 NDUFB10 NLK PATZ1 PLEKHA7 PRDM4 RCE1 ROPN1L RPL3 SACS SCRIB SHROOM3 TMEM151B VGF WDR26

Column: 41598_2023_30892_MOESM3_ESM.xlsx-GSE44770-Unnamed_322
Caption: infection (Fig. 1a and Supplementary 1). Pathway Analysis of upregulated genes showed AGE-RAGE and p5**3**  Supplementary Information 3
Genes (22): ACACB ACOX1 DECR2 DYNC1LI2 FZD3 HNRNPR IMPA2 JUNB KCNS3 LYAR NARF NIBAN1 PRDM5 PSEN2 PTPRN SBF2 SIRPA SNX1 SREBF2 TBC1D9 YWHAZ ZIC4

Column: 41598_2023_30892_MOESM3_ESM.xlsx-GSE44770-Unnamed_323
Caption: infection (Fig. 1a and Supplementary 1). Pathway Analysis of upregulated genes showed AGE-RAGE and p5**3**  Supplementary Information 3
Genes (23): ADD1 B4GALNT4 CACNA1E CCK CD82 DLC1 ETV1 FZD2 GPATCH8 GPR137 GRIK5 IER5 LAT2 LPL N4BP1 NHLRC2 NSF PCBP1 RGS6 TAPBP TBC1D5 UBE3A WDR20

Column: 41598_2023_30892_MOESM3_ESM.xlsx-GSE44770-Unnamed_324
Caption: infection (Fig. 1a and Supplementary 1). Pathway Analysis of upregulated genes showed AGE-RAGE and p5**3**  Supplementary Information 3
Genes (23): ATP6V0A1 ATP6V1B2 CREB3 EEF1B2 EGR1 EPS8 FZD7 GLRX2 HNRNPA2B1 HS3ST6 JARID2 KCNV1 KIF9 LTBP2 MSX2 NOCT PAPSS1 PCBP2 PLAT RNF2 SCARA5 SLC7A14 ZNF398

Column: 41598_2023_30892_MOESM3_ESM.xlsx-GSE44770-Unnamed_325
Caption: infection (Fig. 1a and Supplementary 1). Pathway Analysis of upregulated genes showed AGE-RAGE and p5**3**  Supplementary Information 3
Genes (22): CDK5RAP2 DNAH14 EDARADD FAS FBXW11 GIMAP6 GRIK2 GRK5 HS3ST1 INSR IRF9 MYC NEU1 POLD4 PPP1R2 RAP2B RDM1 SLC1A5 TMEM86A UBE4A UTP18 ZNF397

Column: 41598_2023_30892_MOESM3_ESM.xlsx-GSE44770-Unnamed_326
Caption: infection (Fig. 1a and Supplementary 1). Pathway Analysis of upregulated genes showed AGE-RAGE and p5**3**  Supplementary Information 3
Genes (22): ALG13 BRD3 COX6A1 CTTN DTX4 EPOR FDXR FGD6 GALT GNG5 MBNL1 NARS1 PACSIN2 PATZ1 PPP3CA SLC30A1 SLC35E4 STARD10 TJP2 XBP1 YWHAZ ZNF395

Column: 41598_2023_30892_MOESM3_ESM.xlsx-GSE44770-Unnamed_327
Caption: infection (Fig. 1a and Supplementary 1). Pathway Analysis of upregulated genes showed AGE-RAGE and p5**3**  Supplementary Information 3
Genes (23): AP1S1 CBS CDYL CHCHD5 COL23A1 EAF1 EEF1B2 ELMOD2 ETV5 GSDME MAP1LC3B MRPL58 N4BP2 PSMB10 RAB3IP RCN1 SEH1L TANC1 TAX1BP1 TBC1D14 TBX18 XRCC6 ZFP36L2

Column: 41598_2023_30892_MOESM3_ESM.xlsx-GSE44770-Unnamed_328
Caption: infection (Fig. 1a and Supplementary 1). Pathway Analysis of upregulated genes showed AGE-RAGE and p5**3**  Supplementary Information 3
Genes (22): ARHGEF3 ATP5IF1 ATP6V0A1 CCND1 CCND3 CLN3 CTBP1 EPN2 GRK2 HS3ST2 INTS3 LUC7L MAP7D1 MKNK2 NDUFS7 NFATC3 OSGIN1 PRKCA SCML2 SDCBP SDHB TTF1

Column: 41598_2023_30892_MOESM3_ESM.xlsx-GSE44770-Unnamed_329
Caption: infection (Fig. 1a and Supplementary 1). Pathway Analysis of upregulated genes showed AGE-RAGE and p5**3**  Supplementary Information 3
Genes (23): ADAM19 BNIP2 CMIP CTSA DDX17 FAM32A FPGS FUT8 HIF1A KCNT1 MEMO1 MEX3C RAB40C RCN1 RGS1 SLC2A12 SMARCA5 TBX15 UNC13D USP1 VCL VGF VTA1

Column: 41598_2023_30892_MOESM3_ESM.xlsx-GSE44770-Unnamed_330
Caption: infection (Fig. 1a and Supplementary 1). Pathway Analysis of upregulated genes showed AGE-RAGE and p5**3**  Supplementary Information 3
Genes (23): BLVRB BRMS1 CD48 COPZ1 CRTAC1 DENND4C ELL2 ETS2 EXT1 FBN2 LMBRD2 MKNK1 OSTF1 PARD3 PARP14 PRDX5 PUS3 RRM1 TEC TRAP1 UBB WSB2 ZNF346

Column: 41598_2023_30892_MOESM3_ESM.xlsx-GSE44770-Unnamed_331
Caption: infection (Fig. 1a and Supplementary 1). Pathway Analysis of upregulated genes showed AGE-RAGE and p5**3**  Supplementary Information 3
Genes (23): AMOT ARHGEF2 CIAO2A CIT DEDD ECD HMBS HNRNPL IRAK2 LDHA MAP1S MYCN NDUFS6 NNMT POLA1 PUS1 RPS26 SMNDC1 SNTB1 SPTLC3 TPTE2 USF2 XBP1

Column: 41598_2023_30892_MOESM3_ESM.xlsx-GSE44770-Unnamed_332
Caption: infection (Fig. 1a and Supplementary 1). Pathway Analysis of upregulated genes showed AGE-RAGE and p5**3**  Supplementary Information 3
Genes (23): ADARB1 ARFGEF2 CCND3 CDKN2C CWF19L1 DDX11 EAPP EPOR FDFT1 HNF4A INA KLHL21 LIG4 MACROH2A2 NAPA PLCB4 RPS25 SLC1A1 SLC30A6 TARS2 TBL1XR1 UBD XRCC6

Column: 41598_2023_30892_MOESM3_ESM.xlsx-GSE44770-Unnamed_333
Caption: infection (Fig. 1a and Supplementary 1). Pathway Analysis of upregulated genes showed AGE-RAGE and p5**3**  Supplementary Information 3
Genes (23): ADARB2 BMPER DYNC1I2 ENC1 GADD45B GALE GPD2 HBP1 HOMER1 ID1 IRF9 LAMA5 LAYN MED9 MORC3 POLG2 PRKCQ SLC1A2 STAG1 TAL1 TIMM8A UBC YTHDF2

Column: 41598_2023_30892_MOESM3_ESM.xlsx-GSE44770-Unnamed_334
Caption: infection (Fig. 1a and Supplementary 1). Pathway Analysis of upregulated genes showed AGE-RAGE and p5**3**  Supplementary Information 3
Genes (23): ANP32B CALU DUS1L ELMO1 FAHD1 HCFC1 IL10RB INHBB KIF5B MAML3 MGLL NDUFV1 PDS5B RAC2 RALB RCC2 REST SELPLG SETD1A SLC3A2 SLC4A4 TBL1XR1 TYROBP

Column: 41598_2023_30892_MOESM3_ESM.xlsx-GSE44770-Unnamed_335
Caption: infection (Fig. 1a and Supplementary 1). Pathway Analysis of upregulated genes showed AGE-RAGE and p5**3**  Supplementary Information 3
Genes (23): ALCAM BMP6 BTG1 CALM2 CLCN7 DOK3 DYNC1LI2 ENDOD1 ENG ERCC3 GSR HMGCR IGSF9B MATR3 NDRG1 NRCAM QSOX2 SETDB2 SLC3A2 SPNS1 STX16 TYSND1 ZC3H15

Column: 41598_2023_30892_MOESM3_ESM.xlsx-GSE44770-Unnamed_336
Caption: infection (Fig. 1a and Supplementary 1). Pathway Analysis of upregulated genes showed AGE-RAGE and p5**3**  Supplementary Information 3
Genes (23): ADD1 AHNAK BMP4 CALR CARM1 CBL CD320 DAAM1 GIT1 GPD2 HIPK1 IRF2BP2 MEMO1 MZF1 PPIA RTN4 SAMSN1 SLC43A3 SLC6A1 TEC TMOD3 UBE2I ZMIZ1

Column: 41598_2023_30892_MOESM3_ESM.xlsx-GSE44770-Unnamed_337
Caption: infection (Fig. 1a and Supplementary 1). Pathway Analysis of upregulated genes showed AGE-RAGE and p5**3**  Supplementary Information 3
Genes (23): ACBD4 APPBP2 AURKA CALM2 CHST11 CLN3 DAPP1 DDX5 DERL3 ELL2 ERCC2 FUT8 GRIPAP1 HIPK3 PROK2 RPP25 SGMS1 SLC44A1 STAM TEF TEP1 TRIM8 TTC7B

Column: 41598_2023_30892_MOESM3_ESM.xlsx-GSE44770-Unnamed_338
Caption: infection (Fig. 1a and Supplementary 1). Pathway Analysis of upregulated genes showed AGE-RAGE and p5**3**  Supplementary Information 3
Genes (23): AARS1 ARID5B CAV2 DEF6 DENND10 DERL2 FOSL2 FOXD1 FUT9 GLB1 HMBS IL7 NCKAP1 NIPSNAP2 OXCT1 PDLIM1 PRKCH RAI14 ST3GAL4 TMED10 TOR1AIP1 UBL3 WDR20

Column: 41598_2023_30892_MOESM3_ESM.xlsx-GSE44770-Unnamed_339
Caption: infection (Fig. 1a and Supplementary 1). Pathway Analysis of upregulated genes showed AGE-RAGE and p5**3**  Supplementary Information 3
Genes (23): BTF3L4 CALCA CITED2 CSRP1 GNAI2 GNG2 HERPUD2 LIFR MKLN1 NHLRC1 PACSIN2 PARP14 PHF12 PLCG2 PRKCE RASGRP4 RNF103 SLC32A1 SLC66A3 SRP72 TAF8 TBX20 WIPF2

Column: 41598_2023_30892_MOESM3_ESM.xlsx-GSE44770-Unnamed_340
Caption: infection (Fig. 1a and Supplementary 1). Pathway Analysis of upregulated genes showed AGE-RAGE and p5**3**  Supplementary Information 3
Genes (23): CLCF1 CNTN1 EXOSC7 LPP MXI1 NUP98 OTUD1 PAK1IP1 PBK PCGF1 PDLIM5 PMF1 PPP1R11 PRKCA RTN4 SNAI1 SORCS1 ST3GAL5 TANC1 TDRD7 TRERF1 UBE2F XYLT2

Column: 41598_2023_30892_MOESM3_ESM.xlsx-GSE44770-Unnamed_341
Caption: infection (Fig. 1a and Supplementary 1). Pathway Analysis of upregulated genes showed AGE-RAGE and p5**3**  Supplementary Information 3
Genes (23): CACYBP DNAJC15 ELMO1 GABRG3 GADD45G GLA HNRNPR KIF3B LHFPL6 MKRN2 MKS1 OLA1 PPP1R10 RBM38 RIOK2 RNF130 RPL26 RXRA TAS1R1 VKORC1L1 ZFP36L1 ZFP36L2 ZNF148

Column: 41598_2023_30892_MOESM3_ESM.xlsx-GSE44770-Unnamed_342
Caption: infection (Fig. 1a and Supplementary 1). Pathway Analysis of upregulated genes showed AGE-RAGE and p5**3**  Supplementary Information 3
Genes (23): BCAN BNIP3 CAV1 CSF1 DENND1B GALNT1 GSR JARID2 MUC20 OTUD3 PAK1IP1 PNMA1 RPS26 SLC1A1 SLC4A2 SMAD6 ST3GAL1 SYP TBC1D14 TIMM50 UBB WASL ZNF397

Column: 41598_2023_30892_MOESM3_ESM.xlsx-GSE44770-Unnamed_343
Caption: infection (Fig. 1a and Supplementary 1). Pathway Analysis of upregulated genes showed AGE-RAGE and p5**3**  Supplementary Information 3
Genes (22): ADCY9 COQ2 EMG1 GALK2 LAPTM5 MGAT5 NDUFV1 PHF12 PLXND1 PODXL PTPRN PXN RNH1 RREB1 SMC3 SORCS3 STAG2 TFB1M TIMP4 WDR47 ZIC5 ZNF394

Column: 41598_2023_30892_MOESM3_ESM.xlsx-GSE44770-Unnamed_344
Caption: infection (Fig. 1a and Supplementary 1). Pathway Analysis of upregulated genes showed AGE-RAGE and p5**3**  Supplementary Information 3
Genes (22): ACVR2A ADAT1 ARV1 BTG1 CCT7 CLEC16A CYCS ELK3 FUT9 GPATCH3 HECW2 ID3 INHBB ITPK1 LAMC2 MRPS12 PROS1 SEH1L ST3GAL2 SYN2 USF2 ZMAT3

Column: 41598_2023_30892_MOESM3_ESM.xlsx-GSE44770-Unnamed_345
Caption: infection (Fig. 1a and Supplementary 1). Pathway Analysis of upregulated genes showed AGE-RAGE and p5**3**  Supplementary Information 3
Genes (23): AMOTL2 AP2A1 CACNA1D ELK4 FUT9 HECW1 ING1 IRGQ IVNS1ABP MRPS5 NFE2 NOL10 NOLC1 PAX6 PCNT PCTP RHPN2 RPIA SMC3 TM7SF3 WWP1 XPO1 ZFHX4

Column: 41598_2023_30892_MOESM3_ESM.xlsx-GSE44770-Unnamed_346
Caption: infection (Fig. 1a and Supplementary 1). Pathway Analysis of upregulated genes showed AGE-RAGE and p5**3**  Supplementary Information 3
Genes (23): BRCA1 DHRS1 ELK1 GNS GRB2 GULP1 KIF1B LAMC1 LTBP2 OGA PICALM PITPNM2 PRKCQ QRICH1 RAB43 RELT REST SMG5 TUBB2B UAP1L1 WDR59 YARS1 ZMIZ1

Column: 41598_2023_30892_MOESM3_ESM.xlsx-GSE44770-Unnamed_347
Caption: infection (Fig. 1a and Supplementary 1). Pathway Analysis of upregulated genes showed AGE-RAGE and p5**3**  Supplementary Information 3
Genes (23): ABCD2 ARHGAP15 BRCA2 CALM2 CBX7 CD4 CSPP1 DENND4B DHRS3 GLS GPD1L HIF1A MAP3K2 MTF2 MTHFR NDUFV2 PPP1CC PRKD1 RAC1 RND3 SDK1 STX16 TRIM8

Column: 41598_2023_30892_MOESM3_ESM.xlsx-GSE44770-Unnamed_348
Caption: infection (Fig. 1a and Supplementary 1). Pathway Analysis of upregulated genes showed AGE-RAGE and p5**3**  Supplementary Information 3
Genes (23): AATF APPBP2 ARPC5L ATP6V1F GRM1 KIFC3 MAD2L1BP NDRG1 NFIB NPEPPS NPM1 NUP155 PEDS1 PRDM13 PRDX2 RELCH RPS21 SATB2 SBK1 SPTAN1 STMN1 TFAP2C YWHAB

Column: 41598_2023_30892_MOESM3_ESM.xlsx-GSE44770-Unnamed_349
Caption: infection (Fig. 1a and Supplementary 1). Pathway Analysis of upregulated genes showed AGE-RAGE and p5**3**  Supplementary Information 3
Genes (23): ACTC1 AP1S2 ASAH1 CACNA1E CD72 CFL1 CHD9 CYB561 FAM234B FLRT2 GPR132 IVNS1ABP KIF15 MRPS33 NFATC2 PHF12 RALGPS1 RAX RCOR1 RIC8B SGO2 STT3A ZFHX3

Column: 41598_2023_30892_MOESM3_ESM.xlsx-GSE44770-Unnamed_350
Caption: infection (Fig. 1a and Supplementary 1). Pathway Analysis of upregulated genes showed AGE-RAGE and p5**3**  Supplementary Information 3
Genes (23): ADNP2 AHNAK ALX3 AMOTL1 AP1S1 CA2 CBX5 CBX7 DOCK8 DOT1L GIT1 OXNAD1 PLCXD2 PTMS S100A13 SLC16A10 SLC39A8 SSH2 STMN2 TEC TRAM1 VEGFC ZNF367

Column: 41598_2023_30892_MOESM3_ESM.xlsx-GSE44770-Unnamed_351
Caption: infection (Fig. 1a and Supplementary 1). Pathway Analysis of upregulated genes showed AGE-RAGE and p5**3**  Supplementary Information 3
Genes (23): ALX4 ANXA5 CLCC1 CLIC4 CNTN4 CRYBA2 DGKD DOHH FUT8 HNRNPU HSPA8 HSPB8 LUC7L MAN1A1 MMD NFATC1 NUDCD3 PPP1R2 PTCH1 S100A10 SSH3 TNIP1 VPS35

Column: 41598_2023_30892_MOESM3_ESM.xlsx-GSE44770-Unnamed_352
Caption: infection (Fig. 1a and Supplementary 1). Pathway Analysis of upregulated genes showed AGE-RAGE and p5**3**  Supplementary Information 3
Genes (23): ACTR1A ATP8A2 CAB39L CHN2 CRIP2 DDX42 DIP2B ENO1 EPHX2 FOSL2 GAA HMGN2 HOMER3 HYCC1 KLHDC4 MAN2A1 MANBAL NPM3 RERE RPL41 ST3GAL6 TAF8 YWHAG

Column: 41598_2023_30892_MOESM3_ESM.xlsx-GSE44770-Unnamed_353
Caption: infection (Fig. 1a and Supplementary 1). Pathway Analysis of upregulated genes showed AGE-RAGE and p5**3**  Supplementary Information 3
Genes (23): ANKRD13A CBX1 CDC14A CKB CLK2 DPY30 EHD1 EXOSC5 FKBP14 FZD5 GAMT MAP1LC3A NUP155 PCDHA3 PIP4K2C RHOG RTP1 SEC23IP SLC4A2 TGIF1 TSLIG3A TUBB2A ZMAT4

Column: 41598_2023_30892_MOESM3_ESM.xlsx-GSE44770-Unnamed_354
Caption: infection (Fig. 1a and Supplementary 1). Pathway Analysis of upregulated genes showed AGE-RAGE and p5**3**  Supplementary Information 3
Genes (23): CDH5 CNOT10 CYLD GNGT2 ISG20 MPV17 MYBPH NGLY1 NME3 PACSIN2 PRKCI PROM1 RDX RHBDD3 RPL8 RXRA SH3KBP1 STK17A TLE4 TNFAIP3 TTC33 VIM ZEB1

Column: 41598_2023_30892_MOESM3_ESM.xlsx-GSE44770-Unnamed_355
Caption: infection (Fig. 1a and Supplementary 1). Pathway Analysis of upregulated genes showed AGE-RAGE and p5**3**  Supplementary Information 3
Genes (22): ACTR1B AHI1 ANGPTL6 ARHGAP28 BUD31 CDH23 CHD6 DBI HMGA1 HOXA9 IER5 MAP1S MBTPS2 MEX3B RAB2A RELN ST3GAL1 STK17B SULF1 SYP TSPOAP1 UPF3B

Column: 41598_2023_30892_MOESM3_ESM.xlsx-GSE44770-Unnamed_356
Caption: infection (Fig. 1a and Supplementary 1). Pathway Analysis of upregulated genes showed AGE-RAGE and p5**3**  Supplementary Information 3
Genes (22): ATP5MC2 BLCAP COMMD7 EVX1 HDGF IYD KCMF1 LAMC1 LNX2 MRTFA MTHFR OS9 PRKCE PROM2 QSOX2 RACK1 SLC6A9 SPTLC1 TBC1D14 UBE2S WSB1 ZMIZ1

Column: 41598_2023_30892_MOESM3_ESM.xlsx-GSE44770-Unnamed_357
Caption: infection (Fig. 1a and Supplementary 1). Pathway Analysis of upregulated genes showed AGE-RAGE and p5**3**  Supplementary Information 3
Genes (23): AFF3 ATG10 BTG2 CAMTA1 DLAT EXOC5 GABPB2 GNB2 HMGN2 HOMER2 ITFG1 MAP2K3 MGAT3 NMRAL1 NR1D1 OTUD6B PNPLA6 RND1 RPL23 SOX18 SULF2 TDRD3 YWHAZ

Column: 41598_2023_30892_MOESM3_ESM.xlsx-GSE44770-Unnamed_358
Caption: infection (Fig. 1a and Supplementary 1). Pathway Analysis of upregulated genes showed AGE-RAGE and p5**3**  Supplementary Information 3
Genes (23): AASDHPPT AHI1 CASP8 CDC6 CTSC GPR132 HUS1 MAML1 MAP2K3 NFATC2 NFKBIA PHF14 PJA2 PRKCE RAMP1 RND3 SOX15 TLE3 ZC3H13 ZDHHC14 ZNF598 ZNFX1 ZNRD2

Column: 41598_2023_30892_MOESM3_ESM.xlsx-GSE44770-Unnamed_359
Caption: infection (Fig. 1a and Supplementary 1). Pathway Analysis of upregulated genes showed AGE-RAGE and p5**3**  Supplementary Information 3
Genes (23): ARHGEF1 ARMC8 ARMC9 ASAH1 BMP4 DPAGT1 GPR137 GRM4 KIF1B MAGI1 MAP2K4 MAP4K1 MARK3 MYC NASP NFATC1 NFIB NPDC1 PA2G4 PICALM PITPNC1 RAX VCAN

Column: 41598_2023_30892_MOESM3_ESM.xlsx-GSE44770-Unnamed_360
Caption: infection (Fig. 1a and Supplementary 1). Pathway Analysis of upregulated genes showed AGE-RAGE and p5**3**  Supplementary Information 3
Genes (22): AOX1 ARIH1 ATG16L1 CDV3 CSNK1G3 ELL3 GHR GP5 GTPBP2 IVNS1ABP JARID2 MYB NOTUM NPM1 OTUD5 PTMA RBM25 SEPSECS SETBP1 SGMS1 STMN2 TLE3

Column: 41598_2023_30892_MOESM3_ESM.xlsx-GSE44770-Unnamed_361
Caption: infection (Fig. 1a and Supplementary 1). Pathway Analysis of upregulated genes showed AGE-RAGE and p5**3**  Supplementary Information 3
Genes (23): ATG12 CAPRIN1 CAT CDC14B CUEDC2 EEF2K ENO1 FOSL2 GAD1 MIDN MPND NAT8 PBRM1 RPS9 SDF2 SMAD1 STMN1 SUPT16H THAP10 USO1 WDR37 WDR77 YWHAG

Column: 41598_2023_30892_MOESM3_ESM.xlsx-GSE44770-Unnamed_362
Caption: infection (Fig. 1a and Supplementary 1). Pathway Analysis of upregulated genes showed AGE-RAGE and p5**3**  Supplementary Information 3
Genes (22): AMACR ARFRP1 ATP6V0C BCAM BLVRB CCDC116 CD81 FOSL1 GAD2 GNAS HNRNPL HYCC1 MITF MRTFB NDEL1 RASGEF1B RPL37 TM7SF2 TNFAIP8 USP7 WDR81 WSCD2

Column: 41598_2023_30892_MOESM3_ESM.xlsx-GSE44770-Unnamed_363
Caption: infection (Fig. 1a and Supplementary 1). Pathway Analysis of upregulated genes showed AGE-RAGE and p5**3**  Supplementary Information 3
Genes (23): ADGRL2 BACH1 CBX3 CDH6 CIT COX8A FGD6 FHOD1 FRMD4A GJB2 JUNB MAN1A2 MAP2K1 MKKS PNMA2 PPP5C RHOQ SRFBP1 STT3A TCF3 VMA22 WDR81 YWHAB

Column: 41598_2023_30892_MOESM3_ESM.xlsx-GSE44770-Unnamed_364
Caption: infection (Fig. 1a and Supplementary 1). Pathway Analysis of upregulated genes showed AGE-RAGE and p5**3**  Supplementary Information 3
Genes (23): ARMC6 CCT3 ELK4 EXOC6 FARSA GRSF1 GSN IER2 JAGN1 KAZALD1 LAMA2 LRRFIP2 PARP2 PI4K2A PRKCSH SALL1 SLC20A2 SNAI2 TCF3 TDRD7 TEX2 UBE3B USP3

Column: 41598_2023_30892_MOESM3_ESM.xlsx-GSE44770-Unnamed_365
Caption: infection (Fig. 1a and Supplementary 1). Pathway Analysis of upregulated genes showed AGE-RAGE and p5**3**  Supplementary Information 3
Genes (23): ACOT8 CCND3 CDKN1C CSNK1A1 DYRK1A FGFR2 GJA1 HELZ LAMA4 MAN1A1 MRPS28 NCOA4 OBSCN PARD3 PLEK PLEKHO1 SALL4 SEH1L SENP2 SGSM1 SLC43A2 YBX1 ZNF133

Column: 41598_2023_30892_MOESM3_ESM.xlsx-GSE44770-Unnamed_366
Caption: infection (Fig. 1a and Supplementary 1). Pathway Analysis of upregulated genes showed AGE-RAGE and p5**3**  Supplementary Information 3
Genes (22): ATP5MC2 CDKN1A COMMD7 CSPP1 CSTF2T FGFR1 GABRB2 HIPK3 IFT57 MAP1B PHLDB3 PLCB2 PSMC3IP RGS1 SEC23IP SMARCAD1 SREBF1 TBCA TNFAIP3 TRAFD1 UNC13A VPS26A

Column: 41598_2023_30892_MOESM3_ESM.xlsx-GSE44770-Unnamed_367
Caption: infection (Fig. 1a and Supplementary 1). Pathway Analysis of upregulated genes showed AGE-RAGE and p5**3**  Supplementary Information 3
Genes (23): ABCD4 ARHGAP26 ASAH1 CKS1B DACT1 GATM KCNS2 MAT2B MESP1 MRPS6 MYC PHF20 PLS3 PPP2CA PRKD2 RPL23 SBF2 TBC1D1 TRIAP1 VRK2 WDR62 ZHX2 ZNF792

Column: 41598_2023_30892_MOESM3_ESM.xlsx-GSE44770-Unnamed_368
Caption: infection (Fig. 1a and Supplementary 1). Pathway Analysis of upregulated genes showed AGE-RAGE and p5**3**  Supplementary Information 3
Genes (22): ABHD2 C1QTNF4 CHM COP1 DOCK5 FOXD1 GNS GTPBP6 IL6R KLHL7 LAMC1 LEMD2 MYH9 NSD3 RBM15B RBM3 RBM33 SGMS1 STMN1 TDRD3 VPS28 ZFX

Column: 41598_2023_30892_MOESM3_ESM.xlsx-GSE44770-Unnamed_369
Caption: infection (Fig. 1a and Supplementary 1). Pathway Analysis of upregulated genes showed AGE-RAGE and p5**3**  Supplementary Information 3
Genes (22): ADD3 ANKRD55 DGKE EDARADD FLCN GTF2I HIF1A ITPR1 MCPH1 MRTFB PCYT1A PDGFRB PGRMC1 RAB31 RAP2A SMAD7 SOX12 STK17B TTC23 USE1 WDR44 ZNF398

Column: 41598_2023_30892_MOESM3_ESM.xlsx-GSE44770-Unnamed_370
Caption: infection (Fig. 1a and Supplementary 1). Pathway Analysis of upregulated genes showed AGE-RAGE and p5**3**  Supplementary Information 3
Genes (23): ABHD5 ACAD9 B4GALT1 CARD10 CLN5 DCTN6 DIP2B GNAO1 KLHL8 LDHA LIPT1 MED4 MINAR1 MMP7 PGRMC2 PRUNE2 RAD51C TCHP TIMM17A TLE4 TPMT TRIM6 ZNF319

Column: 41598_2023_30892_MOESM3_ESM.xlsx-GSE44770-Unnamed_371
Caption: infection (Fig. 1a and Supplementary 1). Pathway Analysis of upregulated genes showed AGE-RAGE and p5**3**  Supplementary Information 3
Genes (23): CAMK2D CUX1 GNAL GNAT1 GTF2B LYL1 NFX1 NR2E1 PDE4A PDLIM3 PNPLA3 RNF130 RNF170 SHROOM3 TMOD3 TPD52 TPH2 UBL3 UNC13D VPS11 ZEB2 ZFR ZNF318

Column: 41598_2023_30892_MOESM3_ESM.xlsx-GSE44770-Unnamed_372
Caption: infection (Fig. 1a and Supplementary 1). Pathway Analysis of upregulated genes showed AGE-RAGE and p5**3**  Supplementary Information 3
Genes (23): AIFM1 CHD2 COL2A1 DDX52 DNMBP FOXA2 FRG1 HCFC1 LAPTM5 MVK PHIP PNPO POLI PRKCI PRPF40A SERTAD2 SMNDC1 SUPT7L TGIF2 TLE3 UBP1 ZNF391 ZNF546

Column: 41598_2023_30892_MOESM3_ESM.xlsx-GSE44770-Unnamed_373
Caption: infection (Fig. 1a and Supplementary 1). Pathway Analysis of upregulated genes showed AGE-RAGE and p5**3**  Supplementary Information 3
Genes (23): AP1M1 CKS1B DDX55 DLG2 DOK2 ENSA EYA1 FHOD3 GAS1 MAP1B MORN1 NAV2 PCNX1 PON2 PRDM10 RPL10A RPS9 SLU7 SREBF2 ST3GAL5 TCTA USP48 WSB2

Column: 41598_2023_30892_MOESM3_ESM.xlsx-GSE44770-Unnamed_374
Caption: infection (Fig. 1a and Supplementary 1). Pathway Analysis of upregulated genes showed AGE-RAGE and p5**3**  Supplementary Information 3
Genes (23): ANAPC11 ATP1A2 BAMBI CD86 CTTNBP2NL EYA4 FKBP3 FLCN GLRX2 HMOX1 IPO4 IRAK4 METTL6 PLEKHO1 POLG2 PYM1 SEC16B SNRPN SOX11 TGIF2 TK2 ZNFX1 ZSCAN21

Column: 41598_2023_30892_MOESM3_ESM.xlsx-GSE44770-Unnamed_375
Caption: infection (Fig. 1a and Supplementary 1). Pathway Analysis of upregulated genes showed AGE-RAGE and p5**3**  Supplementary Information 3
Genes (23): COL5A2 CYB561 DYNLT2 EED FKBP5 GAS6 GPD2 HOXB5 HS3ST5 MMUT NAPA NPEPPS OTP RAB4A RAP2A RBM4 RETN RIOK2 SOX12 SSR1 ST3GAL4 TBL1X USP5

Column: 41598_2023_30892_MOESM3_ESM.xlsx-GSE44770-Unnamed_376
Caption: infection (Fig. 1a and Supplementary 1). Pathway Analysis of upregulated genes showed AGE-RAGE and p5**3**  Supplementary Information 3
Genes (23): ARHGEF9 CAD ETV6 GOLPH3 GPR146 GPT2 GRAMD1B MAP4K3 NMUR2 NRBF2 PDXDC1 PLAT PPIF SLC37A1 SLC43A2 SNRPB SPG7 SPRED2 ST3GAL5 SYNGR4 TK1 TUBB6 UNC13D

Column: 41598_2023_30892_MOESM3_ESM.xlsx-GSE44770-Unnamed_377
Caption: infection (Fig. 1a and Supplementary 1). Pathway Analysis of upregulated genes showed AGE-RAGE and p5**3**  Supplementary Information 3
Genes (23): CCDC12 CEP72 CSDE1 CSF3R CYP46A1 EPN2 FAM131B FGF12 FGF9 FLRT2 GRP IGFBP2 PAK4 RAB5B RPS3A RREB1 SPRED1 STX16 TOB1 WDFY3 WDR82 YWHAZ ZNF367

Column: 41598_2023_30892_MOESM3_ESM.xlsx-GSE44770-Unnamed_378
Caption: infection (Fig. 1a and Supplementary 1). Pathway Analysis of upregulated genes showed AGE-RAGE and p5**3**  Supplementary Information 3
Genes (23): ADCY1 ATP8A2 CBFB CCNA2 CELSR3 EEF1G FAM91A1 FGFR2 GEMIN7 GPR108 KGD4 LNX1 LRRTM3 MAP3K3 POLD4 PRDX1 PRELID1 RNF19A ST3GAL2 TAX1BP1 TEAD2 TYRO3 YWHAZ

Column: 41598_2023_30892_MOESM3_ESM.xlsx-GSE44770-Unnamed_379
Caption: infection (Fig. 1a and Supplementary 1). Pathway Analysis of upregulated genes showed AGE-RAGE and p5**3**  Supplementary Information 3
Genes (22): ACOT1 ADCY8 ARMCX1 ATP8A1 CCNA1 CD9 GRIP1 LHFPL5 MACROD1 NFATC3 NHEJ1 PEX7 PICALM POLR3GL PPIB SCRT2 SH3TC1 SHLD2 TAX1BP3 TEAD4 ZIC2 ZSCAN10

Column: 41598_2023_30892_MOESM3_ESM.xlsx-GSE44770-Unnamed_380
Caption: infection (Fig. 1a and Supplementary 1). Pathway Analysis of upregulated genes showed AGE-RAGE and p5**3**  Supplementary Information 3
Genes (23): ANXA4 ASCL1 ASTN1 BLNK CHPT1 DDX19A DGKQ DHCR24 FBN1 HMOX2 HOXC8 KIF2C LZTS2 MTHFR MXI1 NOL7 NPPA RAB3D RAB6A RANBP9 TBC1D1 VCAN VCL

Column: 41598_2023_30892_MOESM3_ESM.xlsx-GSE44770-Unnamed_381
Caption: infection (Fig. 1a and Supplementary 1). Pathway Analysis of upregulated genes showed AGE-RAGE and p5**3**  Supplementary Information 3
Genes (22): ADCY5 CDC14A CDC42SE1 COX6C CXCR4 EIF2B5 ELF1 ELF2 GALNT6 HMGN2 IL6R KRAS MEGF10 NKX2-2 NOTCH1 NR1D1 PABPC1 PAWR PRELID1 PSMD11 SYNJ2 YWHAG

Column: 41598_2023_30892_MOESM3_ESM.xlsx-GSE44770-Unnamed_382
Caption: infection (Fig. 1a and Supplementary 1). Pathway Analysis of upregulated genes showed AGE-RAGE and p5**3**  Supplementary Information 3
Genes (23): ARHGEF7 ASB3 CHD9 FGF5 GORASP2 GRHL1 HMMR HS3ST3B1 LRFN2 LRPAP1 MAF1 NOL8 OSBPL8 P3H2 PA2G4 PPFIA2 PRELID2 PSMD13 SFPQ SLC17A6 TERF1 UBE2R2 WDR59
